Source: Rummagene, which extracts columns of genes from supplementary tables. Genes are given as human symbols even where the study used another organism, and not in the table's order.

Genes (71): ACOT13 AGMAT ANKRD13A ATG3 ATP1B3 ATP6V0E1 BRSK1 CALCOCO2 CAPS CASP4 CCR2 CCR7 CD74 CHI3L2 CLEC1A DBI DEPDC5 DHRS9 DMXL2 EFR3A EIF4E3 EPB41L3 EPG5 FCRL3 GLRX GSTK1 HLA-F KPNB1 LACTB LPAR6 LYSMD2 MCL1 MRPL44 MS4A6A MTHFD2 MYOF NAT1 NFKBIB NPC2 PDE7A PIGU POLB POMP PPP1R3D PRCP PSMA4 PSMB10 PSMB3 PTPRE RAB5IF RAC1 RBCK1 RBMS1 RNASEL SEC23B SLC16A6 SLC7A6 SMIM14 TLR7 TMC6 TMEM51 TMEM8B TNFRSF14 TRIB2 TYROBP USP15 USP47 VCPIP1 WDR33 WSB2 ZMYND15
Column: NIHMS31044-supplement-3.xls-Sheet1-Symbol

Genes (282): ABCG1 ABHD14A ABLIM1 ACOT9 ACTA2 ADAM7 ADAP2 ADM AFF1 AGMAT AGPAT3 AIM2 ALDH1A1 ANKRD22 ANKRD36B ANXA3 APOL1 APOL2 APOL6 ASGR2 ASPHD2 ATF3 ATP6V0E2 ATP8B2 B3GNT8 BATF2 BCAS4 BCL6 BIN1 BLK BMX BRSK1 C12orf57 C1QB C5 C9orf72 CACNA1E CACNA1I CALHM6 CAPN12 CASP4 CASP5 CCR6 CD151 CD27 CD274 CD28 CD38 CD3D CD40LG CD5 CD59 CDK5R1 CDK5RAP2 CEACAM1 CFAP68 CHMP5 CLEC12A CLEC4D CLYBL CMPK2 COP1 CR1 CREB5 CTSL CXCL10 CXCL6 DDIAS DDX60 DHRS12 DHRS9 DOCK9 DRAM1 DTX3L DUSP3 DYNLT1 DYSF EEIG1 ENTPD1 EPB41L3 EPHA4 EPSTI1 ETS1 ETV7 EVI2A FBXO6 FCAR FCER1G FCGBP FCGR1A FCMR FCRLA FFAR2 FLVCR2 FRMD3 GADD45B GADD45G GAS6 GASK1B GBP1 GBP2 GBP4 GBP5 GBP6 GCH1 GK GNG10 GPR141 GPR183 GPR84 GRAP GYG1 GZMK H2AC18 H2AC20 H2BC18 HCAR2 HCAR3 HERC5 HK2 HLA-DPB1 HPSE ID3 IFI16 IFI35 IFI44 IFI44L IFI6 IFIH1 IFIT2 IFIT3 IFIT5 IFITM1 IFITM3 IFT38 IGF2BP3 IKZF3 IL15 IL18RAP IL1RN IL7R INKA1 IRF7 ISG15 JAK2 KCNJ15 KIF1B KLF12 KREMEN1 KRT72 LACTB LAP3 LBH LHFPL2 LILRA5 LILRB4 LIMK2 LIN7A LMNB1 LPCAT2 LRFN3 LTB4R MAFB MAGEE1 MAP3K20 MAPK14 MCEMP1 MEF2D MMP9 MORC2 MTHFD2 MYC MYOF NAIP NBN NDRG2 NELL2 NME8 NR3C2 OAS1 OAS2 OAS3 OASL OSM P2RY14 PARP10 PARP14 PARP9 PASK PFKFB3 PGLYRP1 PHTF1 PIK3C2B PIK3IP1 PLAUR PLSCR1 PML POLR1E PRDM1 PRRG4 PSMB9 PSME1 PSME2 PSTPIP2 PVRIG QPCT RAB20 RHBDF2 RIGI RNF213 RSAD2 RTP4 SAMD9L SATB1 SCO2 SELENOM SERPINA1 SERPING1 SESN1 SESTD1 SIGLEC16 SIGLEC5 SIPA1L2 SIRPG SLC22A4 SLC26A8 SLC30A1 SMARCD3 SMCO4 SOCS1 SOCS3 SOD2 SORT1 SOX8 SP140 SPOCK2 SQOR SRBD1 SRPK1 STAT1 STAT2 STOM STX11 SUCNR1 TAP1 TAP2 TCF7 TCN2 TESPA1 TIFA TIMM10 TLR2 TLR5 TMEM121B TMEM204 TMEM51 TNFAIP6 TNFRSF25 TNFSF10 TNFSF13B TPD52 TPM2 TRAFD1 TRIB2 TRIM22 TRIM5 TSHZ2 TXNDC12 UBE2L6 URGCP VAMP5 VPS9D1 WARS1 WDFY1 WDFY3 XAF1 XRN1 ZBP1 ZDHHC19 ZNF429 ZNF438 ZNF525
Column: NIHMS31044-supplement-5.xls-Sheet2-Symbol
Caption: thus avoiding biological or technical confounding factors. A TB-specific whole blood signature composed of 8**6**

Paper: PMC3492754
